Paper: PMC12627537
Source: Rummagene, which extracts columns of genes from supplementary tables. Genes are given as human symbols even where the study used another organism, and not in the table's order.

Column: 41598_2025_Article_23141.nxml-Table_1-Variable
Genes (9): CD44 HAS1 HAS2 HAS3 HMMR HYAL1 HYAL2 HYAL3 MYCN
